Source: Rummagene, which extracts columns of genes from supplementary tables. Genes are given as human symbols even where the study used another organism, and not in the table's order.

Genes (2273): A1CF, A2ML1, AADAC, AARS1, AARS2, AASDHPPT, AASS, ABAT, ABCD3, ABCE1, ABCF1, ABCF2, ABCF3, ABHD10, ABR, ACAA2, ACACA, ACACB, ACAD10, ACAD8, ACAD9, ACADM, ACADS, ACADSB, ACADVL, ACAT1, ACAT2, ACBD3, ACIN1, ACLY, ACO2, ACOT1, ACOT13, ACOT2, ACOT7, ACOT9, ACOX1, ACP1, ACSF2, ACSL3, ACSL4, ACSM2B, ACSS3, ACTA1, ACTB, ACTBL2, ACTC1, ACTG1, ACTL6A, ACTN1, ACTN2, ACTN3, ACTN4, ACTR1A, ACTR2, ACTR3, ADAR, ADH5, ADK, ADPRS, ADRM1, ADSL, ADSS1, ADSS2, AFG3L2, AFP, AGFG2, AGL, AGMAT, AGO1, AGO2, AGR2, AHCY, AHNAK, AHSA1, AHSG, AIFM1, AIMP1, AIMP2, AIP, AK1, AK2, AK3, AK4, AKAP1, AKAP8, AKAP8L, AKR1A1, AKR1B1, AKR1B10, AKR1C1, AKR1C3, AKR7A2, AKR7L, ALAS1, ALB, ALDH18A1, ALDH1A1, ALDH1A3, ALDH1B1, ALDH2, ALDH3A2, ALDH4A1, ALDH5A1, ALDH6A1, ALDH7A1, ALDH9A1, ALDOA, ALDOC, ALKBH1, ALKBH5, ALPK2, ALYREF, AMT, AMY2B, ANKMY1, ANKS1B, ANKZF1, ANP32B, ANP32E, ANXA1, ANXA11, ANXA2, ANXA3, ANXA4, ANXA5, ANXA6, ANXA7, ANXA8L1, AP1G1, AP1M1, AP1S1, AP3D1, AP3M1, APEX1, API5, APMAP, APOB, APOBEC3B, APOBEC3C, APOBEC3D, APOBEC3F, APOBEC3G, APOE, APRT, AQR, ARCN1, ARF1, ARF3, ARF4, ARF5, ARG1, ARG2, ARHGAP1, ARHGAP23, ARHGAP5, ARHGDIA, ARHGEF1, ARHGEF2, ARID3A, ARIH2, ARL1, ARL6IP4, ARL6IP5, ARPC1B, ARPC2, ARPC3, ARPC4, ASCC2, ASCC3, ASNS, ASPH, ASPRV1, ASRGL1, ASS1, ATAD3A, ATAD3B, ATG3, ATIC, ATP1A1, ATP2A1, ATP2A2, ATP5F1A, ATP5F1B, ATP5F1C, ATP5IF1, ATP5MF, ATP5MG, ATP5PB, ATP5PD, ATP5PO, ATP6V1A, ATP6V1C1, ATP6V1E1, ATP8A1, ATPAF1, ATPAF2, ATXN10, ATXN2, ATXN2L, AZGP1, BAG4, BANF1, BAZ1A, BBS9, BCAM, BCAP31, BCAS2, BCAT2, BCCIP, BCKDHA, BCKDHB, BCKDK, BCLAF1, BCS1L, BDH2, BICC1, BIN1, BKGD, BLMH, BLVRA, BLVRB, BLZF1, BOLA2, BPHL, BPNT1, BTF3, BTF3L4, BUB3, BUD23, BUD31, BZW1, BZW2, C1QBP, C1orf35, C8orf33, C8orf82, CA2, CA3, CAB39, CACTIN, CACYBP, CAD, CALM1, CALM3, CALML3, CALML5, CALR, CALU, CAMK2D, CAND1, CANX, CAP1, CAPG, CAPN1, CAPN2, CAPNS1, CAPRIN1, CAPZA1, CAPZA2, CAPZB, CARHSP1, CARM1, CARMIL3, CARS1, CARS2, CASP14, CASQ1, CAST, CAT, CAVIN1, CBFB, CBL, CBR1, CBR3, CBR4, CBX3, CCAR1, CCAR2, CCDC124, CCDC47, CCDC51, CCDC9, CCNK, CCS, CCT2, CCT3, CCT4, CCT5, CCT6A, CCT7, CCT8, CD2BP2, CDC37, CDC40, CDC42, CDC50A, CDC5L, CDC73, CDK1, CDK11A, CDK18, CDK2, CDK5RAP1, CDK6, CDKN2AIP, CDSN, CDV3, CELF1, CENPV, CEP170, CEP290, CEP41, CFAP20, CFL1, CHCHD2, CHD1L, CHD2, CHD4, CHERP, CHI3L2, CHMP2A, CHMP4A, CHMP4B, CHORDC1, CHTOP, CIAPIN1, CIRBP, CKAP4, CKAP5, CKB, CKM, CKMT2, CLASP2, CLIC1, CLIC4, CLK3, CLPP, CLPX, CLTC, CLTCL1, CLUH, CLYBL, CMPK1, CNBP, CNDP2, CNN2, CNN3, CNOT1, CNOT11, CNOT2, CNOT9, COASY, COG1, COL1A1, COL1A2, COPA, COPB1, COPB2, COPE, COPG1, COPS3, COPZ1, COQ5, COQ8A, CORO1B, CORO1C, COX4I1, COX5A, COX5B, CPA4, CPNE1, CPNE2, CPNE3, CPOX, CPS1, CPSF1, CPSF2, CPSF3, CPSF4, CPSF6, CPSF7, CPT2, CRABP2, CRAT, CRIP2, CRK, CRKL, CRNKL1, CROCC, CRYAB, CRYZ, CS, CSDE1, CSE1L, CSK, CSNK1A1, CSNK2A1, CSNK2B, CSRP1, CSRP2, CSTA, CSTB, CSTF1, CSTF2, CSTF3, CTBP1, CTNNA1, CTNNBL1, CTNND1, CTPS1, CTSD, CTSL, CTTN, CUL3, CUL4A, CWC15, CWC22, CWC27, CYB5B, CYB5R3, CYCS, CYFIP1, CYP3A5, CYP51A1, CYRIB, CZIB, DAD1, DAP3, DARS1, DARS2, DAZAP1, DBI, DBN1, DBNL, DBR1, DBT, DCD, DCLK1, DCPH1, DCTN2, DCUN1D1, DCXR, DDB1, DDI2, DDOST, DDRGK1, DDX1, DDX17, DDX18, DDX19A, DDX19B, DDX20, DDX21, DDX23, DDX28, DDX39A, DDX39B, DDX3X, DDX3Y, DDX41, DDX42, DDX46, DDX47, DDX5, DDX50, DDX56, DDX6, DECR1, DEK, DENR, DERA, DERL2, DERPC, DES, DFFA, DHCR24, DHCR7, DHDH, DHFR, DHRS4, DHX15, DHX16, DHX29, DHX30, DHX36, DHX38, DHX57, DHX8, DHX9, DIABLO, DIMT1, DIS3, DIS3L2, DKC1, DLAT, DLD, DLST, DMD, DNAAF5, DNAH9, DNAJA1, DNAJA2, DNAJA3, DNAJB1, DNAJB11, DNAJC7, DNAJC8, DNAJC9, DNLZ, DNM1L, DNM2, DNMBP, DNMT1, DPM1, DPP3, DPYD, DPYSL2, DPYSL3, DRG1, DRG2, DSC1, DSC3, DSG1, DSP, DSTN, DTD1, DTYMK, DUSP3, DUSP9, DUT, DYNC1H1, DYNC1I2, DYNC1LI1, DYNLL1, EARS2, EBP, ECH1, ECHDC1, ECHDC3, ECHS1, ECI1, ECI2, ECPAS, EDC3, EDC4, EDF1, EEF1A1, EEF1A2, EEF1B2, EEF1D, EEF1E1, EEF1G, EEF2, EFHD2, EFL1, EFTUD2, EIF1AX, EIF1AY, EIF2A, EIF2AK2, EIF2B3, EIF2S1, EIF2S2, EIF2S3, EIF3A, EIF3B, EIF3C, EIF3D, EIF3E, EIF3F, EIF3G, EIF3H, EIF3I, EIF3J, EIF3K, EIF3L, EIF3M, EIF4A1, EIF4A2, EIF4A3, EIF4B, EIF4E, EIF4E2, EIF4ENIF1, EIF4G1, EIF4G2, EIF4G3, EIF4H, EIF5, EIF5A, EIF5B, EIF6, ELAC2, ELAVL1, ELMOD2, ELOVL5, ELP1, EMC1, EMC2, EMD, EMG1, EML4, ENAH, ENO1, ENO3, EPB41L1, EPB41L2, EPPK1, EPRS1, EPS8L2, ERAL1, ERGIC1, ERH, ERI1, ERLIN1, ERLIN2, ERMP1, ERP29, ERP44, ESD, ESRP2, ESYT1, ETF1, ETFA, ETFB, ETFDH, ETHE1, ETV3, EVPL, EWSR1, EXOSC3, EXOSC6, EXOSC7, EZR, FABP1, FABP5, FADS2, FAHD1, FAHD2A, FAM120A, FAM120C, FAM162A, FAM50A, FANCD2, FANCI, FARS2, FARSA, FARSB, FASN, FASTKD2, FASTKD4, FASTKD5, FAU, FBL, FBXW12, FDFT1, FDPS, FDX1, FDXR, FECH, FEN1, FERMT2, FES, FGB, FGG, FH, FIP1L1, FKBP11, FKBP1A, FKBP3, FKBP4, FLAD1, FLG, FLG2, FLII, FLNA, FLNB, FLNC, FMC1, FMR1, FN1, FN3KRP, FNDC3A, FNDC3B, FOXRED1, FSBP, FSCN1, FUBP1, FUBP3, FUS, FXN, FXR1, FXR2, FYTTD1, G3BP1, G3BP2, G6PD, GADD45GIP1, GAK, GALK1, GALK2, GAMT, GANAB, GAPDH, GARS1, GART, GATB, GATC, GATD3, GATM, GBA1, GBP1, GCAT, GCDH, GCLM, GCN1, GCSH, GDI1, GDI2, GEMIN4, GEMIN5, GFAP, GFM1, GFM2, GFPT1, GGCX, GIGYF2, GIPC1, GLB1, GLDC, GLO1, GLOD4, GLRX3, GLRX5, GLS, GLUD1, GLUD2, GLUL, GM2A, GMPS, GNAI3, GNB1, GNB2, GNL1, GOLGA3, GOLPH3, GOLT1B, GORASP2, GOT1, GOT2, GPD1, GPI, GPKOW, GPT2, GPX1, GRB2, GRB7, GRHPR, GRPEL1, GRSF1, GRWD1, GSDMA, GSK3B, GSN, GSPT1, GSR, GSS, GSTK1, GSTO1, GSTP1, GTF2E1, GTF2E2, GTF2I, GTF3C5, GTPBP1, GTPBP10, GTPBP3, GUF1, H1-10, H1-2, H1-3, H1-4, H1-5, H2AC14, H2AC20, H2BC13, H3C15, H4C1, HABP4, HACD3, HADH, HADHA, HADHB, HAGH, HAL, HARS1, HARS2, HAT1, HBB, HBS1L, HDAC1, HDGF, HDHD3, HDHD5, HDLBP, HEATR6, HECTD1, HELZ, HERC2, HEXIM1, HGD, HIBADH, HIBCH, HINT1, HINT2, HKDC1, HM13, HMBS, HMGB1, HMGB2, HMGCL, HMGCS1, HMGCS2, HMGN1, HMOX1, HNMT, HNRNPA0, HNRNPA1, HNRNPA2B1, HNRNPA3, HNRNPAB, HNRNPC, HNRNPD, HNRNPDL, HNRNPF, HNRNPH1, HNRNPH2, HNRNPH3, HNRNPK, HNRNPL, HNRNPLL, HNRNPM, HNRNPR, HNRNPU, HNRNPUL1, HNRNPUL2, HP1BP3, HPD, HPDL, HRNR, HSCB, HSD17B10, HSD17B11, HSD17B2, HSD17B4, HSD17B8, HSDL2, HSP90AA1, HSP90AB1, HSP90B1, HSPA1B, HSPA2, HSPA4, HSPA5, HSPA6, HSPA8, HSPA9, HSPB1, HSPBP1, HSPD1, HSPE1, HSPH1, HTATIP2, HUNK, HYAL1, IARS1, IARS2, IBA57, IDE, IDH1, IDH2, IDH3A, IDH3B, IDH3G, IDI1, IGBP1, IGF2BP1, IGF2BP2, IGF2BP3, IK, IL1RN, IL36G, ILF2, ILF3, ILK, ILKAP, IMMT, IMPA2, IMPDH2, INF2, INPP4A, INTS3, IPO4, IPO5, IPO7, IPO9, IQGAP1, ISCA1, ISCU, ISOC1, ISOC2, IST1, ITGB1, ITPA, IVD, IVL, JAGN1, JPT2, JUP, KARS1, KBTBD11, KDM2A, KHDRBS1, KHDRBS3, KHSRP, KIAA1210, KIAA1755, KIF13B, KIF1A, KIF1B, KIF1C, KIF21A, KIF2A, KIF2C, KIF5B, KLC1, KLC2, KLC4, KLHL17, KLHL41, KLRB1, KPNA2, KPNA4, KPNA6, KPNB1, KPRP, KRT1, KRT10, KRT13, KRT14, KRT15, KRT16, KRT17, KRT18, KRT19, KRT2, KRT23, KRT25, KRT27, KRT3, KRT4, KRT5, KRT6A, KRT6B, KRT6C, KRT7, KRT71, KRT72, KRT73, KRT75, KRT76, KRT77, KRT78, KRT79, KRT8, KRT80, KRT9, KTN1, KYAT3, KYNU, L2HGDH, LACTB2, LANCL1, LANCL2, LAP3, LARP1, LARP4, LARP4B, LARP7, LARS1, LARS2, LASP1, LBR, LDB3, LDHA, LDHB, LDHC, LETM1, LGALS1, LGALS3, LGALS7, LIAS, LIG3, LIMS1, LIN28B, LMAN2, LMCD1, LMNA, LMNB1, LONP1, LONRF1, LPP, LRBA, LRIT1, LRPPRC, LRRC40, LRRC47, LRRC59, LRRC7, LSG1, LSM1, LSM12, LSM14A, LSM14B, LSM2, LTA4H, LUC7L, LUC7L2, LUC7L3, LYPLA2, LYPLAL1, LYRM2, LYRM4, LYRM7, LYZ, MACF1, MACROD1, MACROH2A1, MAGEB2, MAGOH, MAGOHB, MAGT1, MAP1B, MAP1S, MAP2K1, MAP2K2, MAP4, MAP4K4, MAPK1, MAPK3, MAPRE1, MAPRE3, MARCKS, MARCKSL1, MARS1, MARS2, MAT2A, MAT2B, MATR3, MB, MBNL1, MBNL2, MCAT, MCCC1, MCCC2, MCM2, MCM3, MCM4, MCM5, MCM6, MCM7, MCRIP2, MDH1, MDH2, MDN1, ME2, MECR, MEMO1, METAP1, METAP2, METTL15, METTL16, METTL17, MEX3A, MFAP1, MGME1, MGST1, MGST3, MICALL1, MID1IP1, MIF, MIPEP, MITD1, MKI67, MKNK2, MLEC, MLF2, MMAB, MMS19, MMUT, MOB1B, MOCOS, MOGS, MOV10, MPST, MRM2, MRM3, MRPL1, MRPL10, MRPL11, MRPL12, MRPL17, MRPL2, MRPL21, MRPL22, MRPL23, MRPL24, MRPL28, MRPL3, MRPL37, MRPL38, MRPL39, MRPL40, MRPL41, MRPL43, MRPL44, MRPL45, MRPL46, MRPL48, MRPL49, MRPL54, MRPL55, MRPL9, MRPS15, MRPS18B, MRPS2, MRPS22, MRPS23, MRPS25, MRPS26, MRPS27, MRPS28, MRPS30, MRPS31, MRPS34, MRPS35, MRPS5, MRPS7, MRPS9, MRRF, MRTO4, MSH2, MSH6, MSI1, MSI2, MSMO1, MSN, MT-CO2, MTAP, MTCH2, MTDH, MTERF3, MTFMT, MTHFD1, MTHFD1L, MTHFD2, MTIF2, MTMR6, MTO1, MTOR, MTPAP, MTPN, MTREX, MTTP, MUC16, MVD, MVK, MYADM, MYBPC2, MYCBP2, MYEF2, MYG1, MYH1, MYH10, MYH14, MYH2, MYH3, MYH4, MYH6, MYH7, MYH9, MYL1, MYL11, MYL12A, MYL2, MYL3, MYL6, MYL6B, MYO5A, MYOF, MYOM1, MYOM2, MYOZ1, MYRFL, NAA10, NAA15, NACA, NADK2, NAGK, NAGS, NAMPT, NANS, NAP1L1, NAP1L4, NAPA, NAPG, NAPRT, NARS1, NARS2, NASP, NAXE, NCAPD2, NCAPG, NCAPH2, NCBP1, NCBP3, NCCRP1, NCKAP1, NCOA5, NDRG1, NDRG2, NDUFA12, NDUFA2, NDUFA5, NDUFA6, NDUFAF2, NDUFAF3, NDUFAF4, NDUFAF5, NDUFAF7, NDUFB10, NDUFS1, NDUFS2, NDUFS3, NDUFS7, NDUFS8, NDUFV1, NDUFV2, NEB, NEMF, NES, NF2, NFS1, NFU1, NFXL1, NHERF1, NIBAN2, NIPSNAP1, NIPSNAP2, NIT2, NLE1, NLN, NME1, NME2, NME6, NMRAL1, NMT1, NNT, NOA1, NOB1, NOMO1, NONO, NOP9, NOSIP, NOVA1, NPEPPS, NPLOC4, NPM1, NPM3, NQO1, NRAP, NRIP1, NRIP3, NSDHL, NSF, NSFL1C, NSUN2, NSUN4, NSUN5, NT5C3A, NT5DC1, NT5DC2, NT5DC3, NTMT1, NTPCR, NUBPL, NUCLEOLIN, NUDC, NUDCD1, NUDCD2, NUDT21, NUDT5, NUFIP2, NUMA1, NUP210, NUP43, NXF1, NXN, OARD1, OAS3, OAT, OCLN, OGDH, OGFR, OGT, OLA1, OR2Z1, OR3A2, OR5AK2, OSBP, OSTC, OSTF1, OTUB1, OTUD4, OXCT1, OXNAD1, OXSM, OXSR1, P4HB, PA2G4, PABPC1, PABPC3, PABPC4, PABPN1, PAFAH1B1, PAFAH1B3, PAH, PAICS, PAIP1, PALLD, PAPOLA, PAPSS1, PAPSS2, PARK7, PARP1, PARP12, PARP3, PARS2, PATL1, PAWR, PAX6, PAX8, PBXIP1, PC, PCBP1, PCBP2, PCBP3, PCCA, PCCB, PCDHB16, PCF11, PCID2, PCK2, PCM1, PCMT1, PCNA, PCNP, PCYT2, PDAP1, PDCD6, PDCD6IP, PDE12, PDE4A, PDHA1, PDHB, PDIA3, PDIA4, PDIA6, PDK1, PDK3, PDLIM1, PDLIM5, PDP2, PDPR, PDS5A, PDSS2, PDXDC1, PDXK, PDZK1, PEBP1, PEG10, PELO, PFAS, PFDN2, PFKM, PFKP, PFN1, PFN2, PGAM1, PGAM2, PGAM4, PGD, PGK1, PGK2, PGM1, PGM2, PGM3, PGP, PGRMC1, PHB1, PHB2, PHF5A, PHF6, PHGDH, PHPT1, PHYHIPL, PICALM, PIN1, PIN4, PIP, PIP4K2C, PIR, PITPNB, PITRM1, PKM, PKN2, PKP1, PKP2, PKP3, PLA2G4D, PLAA, PLCG1, PLEC, PLGLB1, PLIN2, PLIN3, PLN, PLPBP, PLRG1, PLS3, PM20D2, PMM2, PMPCA, PMPCB, PNKP, PNMA5, PNN, PNO1, PNP, PNPT1, PODXL, POF1B, POGZ, POLD1, POLDIP2, POLDIP3, POLG, POLR2A, POLR2B, POLRMT, PON2, POR, PPA1, PPA2, PPHLN1, PPIA, PPIB, PPID, PPIF, PPIL1, PPIL4, PPL, PPM1G, PPOX, PPP1CA, PPP1CB, PPP1CC, PPP1R11, PPP1R12A, PPP1R7, PPP1R8, PPP2CA, PPP2CB, PPP2R1A, PPP2R2A, PPP4C, PPP6C, PPWD1, PQBP1, PRDX1, PRDX2, PRDX3, PRDX4, PRDX5, PRDX6, PREP, PRKACB, PRKAR1A, PRKAR2A, PRKCA, PRKCSH, PRKDC, PRKRA, PRMT1, PRORP, PRP4K, PRPF19, PRPF31, PRPF38A, PRPF4, PRPF40A, PRPF6, PRPF8, PRPS1, PRPS2, PRRC2A, PRRC2C, PRSS3, PRXL2A, PSAT1, PSMA1, PSMA2, PSMA3, PSMA4, PSMA5, PSMA6, PSMA7, PSMB1, PSMB2, PSMB3, PSMB5, PSMB6, PSMB7, PSMC1, PSMC2, PSMC3, PSMC4, PSMC5, PSMC6, PSMD1, PSMD11, PSMD12, PSMD13, PSMD14, PSMD2, PSMD3, PSMD4, PSMD5, PSMD6, PSMD7, PSME1, PSME2, PSME3, PSMG1, PSPC1, PSPH, PTBP1, PTBP2, PTBP3, PTCD1, PTCD3, PTDSS1, PTGES2, PTGES3, PTGR1, PTMA, PTPA, PTPN1, PTPN11, PTPN4, PUF60, PUM1, PUM2, PURA, PURB, PUS1, PUS7, PVALB, PYCR1, PYCR2, PYCR3, PYGB, PYGL, PYGM, PYM1, QARS1, QDPR, QKI, QNG1, QRICH2, QRSL1, QTRT1, RAB10, RAB11A, RAB14, RAB1A, RAB1B, RAB21, RAB2A, RAB4A, RAB5A, RAB5B, RAB5C, RAB6A, RAB6B, RAB6D, RAB7A, RAB8A, RAB8B, RABGGTB, RACK1, RAD23B, RALB, RALY, RAN, RANBP1, RANGAP1, RAP1A, RARS1, RARS2, RAVER1, RAVER2, RB1, RBBP4, RBBP7, RBFOX2, RBKS, RBM10, RBM12, RBM12B, RBM14, RBM15, RBM15B, RBM17, RBM22, RBM23, RBM25, RBM26, RBM3, RBM33, RBM39, RBM4, RBM42, RBM45, RBM47, RBM4B, RBM6, RBM8A, RBMS1, RBMS2, RBMX, RBMXL1, RBPMS, RBPMS2, RC3H1, RCC1, RCC1L, RCC2, RCN2, RCOR2, RDH11, RDX, RECQL, REEP6, REXO2, RFC2, RFC3, RFC4, RHOA, RHOC, RIPOR1, RNF20, RNF213, RNF214, RNH1, RNMT, RNPS1, RO60, ROCK1, RPA1, RPA2, RPL10, RPL10A, RPL11, RPL12, RPL13, RPL13A, RPL14, RPL15, RPL17, RPL18, RPL18A, RPL19, RPL21, RPL22, RPL23, RPL23A, RPL24, RPL26, RPL27, RPL27A, RPL28, RPL29, RPL3, RPL30, RPL31, RPL34, RPL35, RPL36, RPL36A, RPL37A, RPL38, RPL4, RPL5, RPL6, RPL7, RPL7A, RPL8, RPL9, RPLP0, RPLP1, RPN1, RPN2, RPRD1B, RPS10, RPS11, RPS12, RPS13, RPS14, RPS15, RPS15A, RPS16, RPS17, RPS18, RPS19, RPS2, RPS20, RPS21, RPS23, RPS24, RPS25, RPS26, RPS27, RPS27A, RPS27L, RPS28, RPS29, RPS3, RPS3A, RPS4X, RPS5, RPS6, RPS6KA3, RPS7, RPS8, RPS9, RPSA, RPUSD3, RRBP1, RRM1, RRM2, RRP9, RSRC2, RSRP1, RSU1, RTCA, RTCB, RTN4, RTN4IP1, RTRAF, RUFY3, RUVBL1, RUVBL2, S100A1, S100A11, S100A14, S100A16, S100A4, S100A6, S100A7, S100A7A, S100A8, S100A9, S100P, SACM1L, SAE1, SAFB, SAFB2, SAMD4B, SAMHD1, SAP18, SAP30BP, SAR1A, SARDH, SARNP, SARS2, SART1, SART3, SBDS, SBSN, SCAF11, SCAF4, SCAF8, SCCPDH, SCFD1, SCIN, SCRN2, SDF2L1, SDHA, SDHAF2, SDHB, SEC13, SEC22B, SEC23A, SEC23B, SEC24A, SEC24C, SEC31A, SEC61A1, SEC61B, SEC63, SECISBP2, SELENOO, SELPLG, SEMG1, SEPTIN10, SEPTIN11, SEPTIN2, SEPTIN6, SEPTIN7, SEPTIN8, SEPTIN9, SERBP1, SERPINB1, SERPINB12, SERPINB3, SERPINB4, SERPINB5, SERPINB6, SERPINH1, SET, SETD3, SF1, SF3A1, SF3A2, SF3A3, SF3B1, SF3B2, SF3B3, SF3B4, SF3B6, SFN, SFPQ, SFXN1, SGTA, SH3BGRL, SH3BGRL3, SHFL, SHMT1, SHMT2, SHTN1, SIGLEC7, SIGLEC9, SIRT3, SIRT5, SKIC2, SKIC3, SKP1, SLC25A1, SLC25A10, SLC25A11, SLC25A13, SLC25A15, SLC25A20, SLC25A3, SLC25A5, SLC25A6, SLC30A1, SLC38A2, SLC39A14, SLC39A7, SLCO2A1, SLIRP, SLTM, SMARCA1, SMARCA4, SMARCA5, SMARCC1, SMC1A, SMC2, SMC3, SMC4, SMG1, SMG6, SMG8, SMS, SMU1, SND1, SNRNP200, SNRNP40, SNRNP70, SNRPA, SNRPA1, SNRPB, SNRPB2, SNRPC, SNRPD1, SNRPD2, SNRPD3, SNRPE, SNRPF, SNRPG, SNRPN, SNTB1, SNU13, SNW1, SNX1, SNX2, SNX5, SNX6, SNX8, SOAT1, SOD2, SON, SORBS3, SORD, SPAG17, SPATS2, SPATS2L, SPCS2, SPR, SPRYD4, SPTAN1, SPTBN1, SPTLC1, SQSTM1, SRBD1, SREBF2, SREK1, SRI, SRP14, SRP54, SRP68, SRP72, SRP9, SRPK1, SRPRA, SRPRB, SRR, SRRM1, SRRM2, SRRT, SRSF1, SRSF10, SRSF11, SRSF12, SRSF2, SRSF3, SRSF4, SRSF5, SRSF6, SRSF7, SRSF9, SSB, SSBP1, SSR1, SSR3, SSR4, SSRP1, ST13, STAG2, STAT1, STAT3, STATH, STAU1, STAU2, STIP1, STK24, STMN1, STMN2, STOML2, STRAP, STRBP, STT3A, STT3B, STX7, SUB1, SUCLA2, SUCLG1, SUCLG2, SUGP2, SUGT1, SULT2A1, SULT2B1, SUMO2, SUPT16H, SUPT5H, SUPT6H, SUPV3L1, SURF2, SURF4, SYMPK, SYNCRIP, SYNE2, TACO1, TAF15, TAGLN2, TALDO1, TARDBP, TARS1, TARS2, TASOR, TBCA, TBCB, TBCD, TBCE, TBL2, TCEA1, TCERG1, TCP1, TDRD3, TECR, TERF2IP, TES, TFAM, TFB2M, TFRC, TGM1, TGM2, TGM3, THEM4, THNSL1, THOC2, THOC6, THRAP3, THUMPD1, THUMPD3, TIA1, TIAL1, TIMM44, TIMM50, TIPRL, TJP2, TKT, TLN1, TMCO1, TMED10, TMED5, TMED9, TMEM109, TMEM209, TMEM214, TMEM33, TMEM40, TMF1, TMPO, TMT1A, TMX2, TNNC2, TNNI2, TNNT3, TNPO1, TNPO2, TNPO3, TNRC6B, TOLLIP, TOMM22, TOMM34, TOMM70, TOP1, TOP2A, TOP2B, TOP3B, TOR1AIP1, TPD52L2, TPI1, TPM1, TPM2, TPM3, TPM4, TPR, TPT1, TRA2A, TRA2B, TRAM1, TRANK1, TRAP1, TRIM25, TRIM28, TRIM4, TRIM56, TRIM71, TRIP10, TRIP12, TRIP13, TRMT1, TRMT10C, TRMT112, TRMT6, TRMT61B, TRMU, TRNT1, TRPV3, TSFM, TSLIG3A, TSLIG3B, TSN, TSNAX, TSR1, TST, TTLL12, TTN, TUBA1A, TUBA1B, TUBA1C, TUBA4A, TUBAL3, TUBB, TUBB2A, TUBB2B, TUBB3, TUBB4A, TUBB4B, TUBB6, TUBB8, TUBG1, TUBGCP5, TUFM, TUT4, TUT7, TWF1, TWF2, TXLNA, TXN, TXN2, TXNDC17, TXNDC5, TXNL1, TXNRD1, TXNRD2, TYMP, U2AF1, U2AF2, U2SURP, UAP1, UBA1, UBA2, UBA5, UBAP2, UBAP2L, UBE2D2, UBE2I, UBE2K, UBE2L3, UBE2L6, UBE2M, UBE2N, UBE2NL, UBE2V1, UBP1, UBQLN2, UBR4, UBXN1, UBXN4, UCHL1, UCHL3, UFD1, UFL1, UGDH, UGGT1, UGP2, UHRF1, UMPS, UNG, UPF1, UPP1, UQCRC1, UQCRC2, UQCRFS1, UROD, USO1, USP10, USP14, USP39, USP5, USP7, USP9X, VAPA, VARS1, VASP, VAT1, VAV2, VBP1, VCL, VCP, VDAC1, VDAC2, VDAC3, VIL1, VIM, VIP, VIRMA, VPS26A, VPS29, VPS35, VPS36, VPS4B, VTA1, VWA8, WARS1, WARS2, WASL, WBP11, WBP2, WDR1, WDR12, WDR33, WDR5, WDR82, WDR87, WTAP, XAB2, XPNPEP3, XPO1, XPO5, XPOT, XRCC1, XRCC5, XRCC6, XRN1, XRN2, YARS1, YARS2, YBX1, YBX3, YLPM1, YTHDC1, YTHDC2, YTHDF1, YTHDF2, YTHDF3, YWHAB, YWHAE, YWHAG, YWHAH, YWHAQ, YWHAZ, ZC3H11A, ZC3H14, ZC3H15, ZC3H18, ZC3H4, ZC3H7A, ZC3H7B, ZC3HAV1, ZC3HAV1L, ZC4H2, ZCCHC3, ZFR, ZMPSTE24, ZNF207, ZNF326, ZNF385B, ZNF438, ZNF598, ZNF638, ZNF713, ZNF749, ZNF787, ZRANB1, ZSWIM8, ZYX
Column: media-3.xls-Cross_Virus_ChIRP-MS-name
Caption: and ZIKV but neither SARS-CoV-2 nor RV. Full expanded interactome data is provided in **Table S3**

Genes (1088): AASDHPPT, ABCE1, ABCF1, ABCF3, ABR, ACAA2, ACACA, ACACB, ACADM, ACIN1, ACLY, ACO2, ACOT7, ACOT9, ACTC1, ACTN1, ACTN4, ACTR1A, ACTR2, ACTR3, ADAR, ADH5, ADPRS, ADSL, AGO1, AHCY, AHNAK, AHSA1, AHSG, AIMP1, AIMP2, AKAP1, AKAP8, AKAP8L, AKR1A1, AKR1B1, AKR1C3, AKR7L, ALB, ALDH1A1, ALDH1B1, ALDOC, ALKBH5, ALPK2, ALYREF, ANKMY1, ANP32B, ANP32E, ANXA1, ANXA11, ANXA3, ANXA4, ANXA5, ANXA6, ANXA7, AP1G1, AP3D1, AP3M1, API5, APOBEC3F, APOBEC3G, ARCN1, ARF1, ARF4, ARF5, ARHGAP1, ARHGAP23, ARHGDIA, ARHGEF1, ARIH2, ARL6IP4, ARL6IP5, ARPC1B, ARPC2, ARPC4, ASNS, ASRGL1, ATP2A1, ATP5F1A, ATP5F1B, ATP6V1A, ATP6V1C1, ATP8A1, ATXN10, ATXN2, ATXN2L, BANF1, BAZ1A, BCAS2, BCLAF1, BDH2, BICC1, BLVRA, BLZF1, BPNT1, BTF3, BUB3, BUD31, BZW1, BZW2, C1QBP, C1orf35, C8orf33, CA2, CACTIN, CACYBP, CAD, CALR, CALU, CAND1, CANX, CAP1, CAPG, CAPN1, CAPN2, CAPNS1, CAPRIN1, CAPZA1, CAPZA2, CAPZB, CARM1, CARS1, CAST, CBR1, CBR3, CBX3, CCAR2, CCDC124, CCT2, CCT3, CCT4, CCT5, CCT6A, CCT7, CCT8, CD2BP2, CDC37, CDC40, CDC42, CDC5L, CDK2, CDK6, CDKN2AIP, CDV3, CELF1, CENPV, CEP170, CEP290, CFAP20, CHMP4B, CHORDC1, CHTOP, CIAPIN1, CIRBP, CKAP4, CKAP5, CLIC1, CLIC4, CLTC, CLTCL1, CLUH, CNBP, CNDP2, CNN3, CNOT1, CNOT9, COASY, COL1A2, COPA, COPB1, COPB2, COPG1, COPS3, CORO1B, CORO1C, CPNE1, CPNE2, CPNE3, CPSF1, CPSF3, CPSF6, CPSF7, CRIP2, CRKL, CROCC, CRYZ, CS, CSDE1, CSE1L, CSNK1A1, CSRP1, CSTF2, CTNNA1, CTNNBL1, CTPS1, CTSL, CTTN, CWC15, CWC22, CWC27, CYFIP1, CYP3A5, CYRIB, DAP3, DARS1, DAZAP1, DBN1, DBNL, DCLK1, DDB1, DDOST, DDX1, DDX17, DDX23, DDX39A, DDX39B, DDX3X, DDX3Y, DDX41, DDX42, DDX47, DDX5, DDX56, DDX6, DECR1, DENR, DHDH, DHFR, DHX15, DHX30, DHX36, DHX38, DHX57, DHX9, DIMT1, DIS3, DIS3L2, DKC1, DLD, DNAAF5, DNAJB1, DNAJC7, DNAJC9, DNM2, DNMBP, DNMT1, DPYD, DPYSL2, DPYSL3, DRG1, DRG2, DSG1, DSP, DSTN, DUSP3, DYNC1H1, DYNC1I2, ECHDC1, ECHS1, ECPAS, EDC3, EDC4, EDF1, EEF1A1, EEF1A2, EEF1D, EEF1G, EEF2, EFHD2, EFTUD2, EIF1AY, EIF2A, EIF2AK2, EIF2B3, EIF2S1, EIF3L, EIF3M, EIF4A1, EIF4A2, EIF4E, EIF4G1, EIF4G2, EIF4G3, EIF4H, EIF5, EIF5B, ELAVL1, EMD, EMG1, ENO1, ENO3, EPB41L1, EPB41L2, EPRS1, EPS8L2, ERAL1, ERH, ERI1, ERLIN1, ERP44, ESD, ESYT1, ETFA, ETFB, ETV3, EWSR1, EXOSC3, EZR, FAM120A, FAM120C, FAM50A, FARSA, FARSB, FASN, FASTKD2, FAU, FBL, FBXW12, FDXR, FEN1, FERMT2, FES, FH, FKBP4, FLII, FLNA, FLNB, FLNC, FMR1, FN1, FN3KRP, FSCN1, FUBP1, FUBP3, FUS, FXR1, FXR2, FYTTD1, G3BP1, G3BP2, G6PD, GADD45GIP1, GALK1, GALK2, GARS1, GART, GCLM, GCN1, GDI1, GDI2, GEMIN5, GFAP, GFPT1, GIGYF2, GIPC1, GLOD4, GLRX3, GMPS, GNB1, GNB2, GNL1, GOLGA3, GOT1, GOT2, GPI, GRB7, GRSF1, GSK3B, GSN, GSPT1, GSTP1, GTF2E1, GTF2I, GTPBP1, GTPBP10, H1-10, H1-2, H1-3, H1-4, H2AC14, HABP4, HADH, HADHA, HAGH, HARS1, HAT1, HDGF, HDLBP, HEATR6, HELZ, HEXIM1, HINT1, HKDC1, HMGB2, HMGCL, HMGN1, HNRNPA0, HNRNPA1, HNRNPC, HNRNPD, HNRNPDL, HNRNPH1, HNRNPH2, HNRNPH3, HNRNPL, HNRNPLL, HNRNPM, HNRNPR, HNRNPU, HNRNPUL1, HP1BP3, HSD17B2, HSDL2, HSP90AB1, HSP90B1, HSPA2, HSPA4, HSPA5, HSPA8, HSPA9, HSPB1, HSPD1, HSPH1, HYAL1, IDH1, IDH2, IGBP1, IGF2BP2, IGF2BP3, IK, ILF3, ILK, ILKAP, INF2, IPO5, IPO7, IQGAP1, IST1, ITGB1, JPT2, JUP, KARS1, KBTBD11, KHDRBS1, KHDRBS3, KHSRP, KIAA1755, KIF1A, KIF5B, KLC1, KLC2, KLC4, KPNA2, KPNB1, KRT1, KRT10, KRT14, KRT15, KRT16, KRT17, KRT2, KRT3, KRT5, KRT6A, KRT7, KRT73, KRT75, KRT76, KRT9, KTN1, LANCL1, LANCL2, LAP3, LARP1, LARP4, LARP4B, LARP7, LARS1, LASP1, LETM1, LGALS1, LGALS3, LIG3, LIMS1, LMAN2, LMCD1, LMNA, LONP1, LONRF1, LRBA, LRIT1, LRRC40, LRRC47, LRRC59, LSG1, LSM1, LSM12, LSM14A, LSM2, LTA4H, LUC7L, LUC7L2, LUC7L3, MACF1, MAGOH, MAP1B, MAP1S, MAPK1, MAPK3, MAPRE1, MAPRE3, MAT2A, MAT2B, MBNL1, MBNL2, MCAT, MCCC1, MCCC2, MCM2, MCM3, MCM5, MCM6, MCM7, MDH1, MDH2, MEMO1, METAP2, METTL16, MGST3, MICALL1, MIF, MITD1, MKNK2, MLEC, MOB1B, MOGS, MOV10, MRPL10, MRPL2, MRPL3, MRPL37, MRPL38, MRPL39, MRPS15, MRPS2, MRPS30, MRPS34, MRPS35, MRPS5, MRPS7, MRPS9, MSH2, MSH6, MSI1, MSI2, MSN, MTDH, MTHFD1, MTIF2, MTPN, MTREX, MYADM, MYEF2, MYH10, MYH14, MYH9, MYL12A, MYL6B, MYO5A, MYOF, NAA10, NAA15, NAGK, NANS, NAP1L1, NAP1L4, NAPA, NAPRT, NARS1, NCAPD2, NCAPG, NCBP1, NCBP3, NCKAP1, NCOA5, NDRG1, NEMF, NF2, NLE1, NME2, NMRAL1, NMT1, NOB1, NPEPPS, NPLOC4, NPM1, NPM3, NRAP, NSF, NSFL1C, NSUN2, NSUN5, NTMT1, NUCLEOLIN, NUDC, NUDCD1, NUDCD2, NUDT21, NUFIP2, NUMA1, NXF1, NXN, OARD1, OAS3, OGFR, OGT, OLA1, OR5AK2, OTUB1, OTUD4, OXSR1, P4HB, PA2G4, PABPC1, PABPC4, PABPN1, PAFAH1B1, PAFAH1B3, PALLD, PAPSS1, PARK7, PARP1, PARP12, PARP3, PAWR, PAX6, PAX8, PC, PCBP1, PCCA, PCCB, PCF11, PCID2, PCK2, PCM1, PCNA, PCYT2, PDCD6, PDCD6IP, PDE12, PDIA3, PDIA4, PDIA6, PDLIM5, PDS5A, PDXK, PDZK1, PEG10, PELO, PFKM, PFKP, PFN1, PGAM4, PGD, PGK2, PGM1, PGM2, PHF6, PHGDH, PHPT1, PHYHIPL, PICALM, PIN1, PIP4K2C, PITPNB, PLEC, PLIN3, PLRG1, PMM2, PNKP, PNN, PNP, POLD1, POLDIP3, PPP1CA, PPP1CB, PPP1CC, PPP1R11, PPP1R12A, PPP1R8, PPP2CB, PPP2R1A, PPP2R2A, PPWD1, PQBP1, PRDX1, PRDX5, PRDX6, PRKACB, PRKCA, PRKDC, PRMT1, PRP4K, PRPF19, PRPF31, PRPF4, PRPF40A, PRPF6, PRPF8, PRPS2, PSMA3, PSMA4, PSMA7, PSMC2, PSMC5, PSMC6, PSMD1, PSMD11, PSMD12, PSMD13, PSMD14, PSMD2, PSMD3, PSMD5, PSMD6, PSME2, PSME3, PSPC1, PTBP1, PTBP3, PTCD3, PTPN4, PUF60, PUM1, PUM2, PURA, PURB, PUS1, PUS7, PYCR3, PYGB, PYM1, QARS1, QKI, QNG1, QTRT1, RAB10, RAB11A, RAB21, RAB2A, RAB5C, RAB6B, RAB7A, RACK1, RALY, RAN, RANBP1, RARS1, RAVER2, RB1, RBBP7, RBFOX2, RBKS, RBM10, RBM12B, RBM15, RBM15B, RBM17, RBM23, RBM25, RBM26, RBM3, RBM33, RBM39, RBM45, RBM47, RBM4B, RBM6, RBM8A, RBMS1, RBMS2, RBPMS, RCC1, RCC2, RCOR2, RECQL, RFC2, RHOA, RIPOR1, RNF20, RNF213, RNH1, RNMT, RO60, RPA1, RPL10A, RPL15, RPL27, RPL27A, RPL30, RPL5, RPL8, RPLP0, RPN1, RPS12, RPS13, RPS14, RPS16, RPS19, RPS20, RPS21, RPS23, RPS3, RPS3A, RPS4X, RPS5, RPS6, RPS6KA3, RPS8, RPSA, RRBP1, RRM1, RRP9, RSRC2, RSRP1, RSU1, RTCA, RTCB, RTRAF, RUVBL1, RUVBL2, S100A1, S100A4, S100A6, SAE1, SAFB, SAFB2, SAMHD1, SAP18, SAR1A, SARNP, SART1, SART3, SBDS, SCAF4, SCFD1, SCIN, SCRN2, SEC22B, SEC23A, SEC61A1, SEPTIN10, SEPTIN11, SEPTIN2, SEPTIN7, SEPTIN8, SEPTIN9, SERBP1, SERPINB1, SERPINB6, SERPINH1, SETD3, SF1, SF3A1, SF3A3, SF3B1, SF3B2, SF3B3, SF3B4, SFN, SFPQ, SH3BGRL, SH3BGRL3, SHFL, SHMT1, SHMT2, SIGLEC9, SIRT5, SLC25A3, SLC25A5, SLTM, SMARCA5, SMC2, SMC4, SMS, SND1, SNRNP200, SNRNP40, SNRNP70, SNRPA, SNRPA1, SNRPB, SNRPC, SNRPD1, SNRPD2, SNRPD3, SNRPF, SNW1, SNX1, SNX2, SNX5, SNX6, SNX8, SORBS3, SPATS2L, SPTAN1, SPTBN1, SPTLC1, SQSTM1, SRBD1, SRI, SRP14, SRP68, SRR, SRRM1, SRRM2, SRRT, SRSF1, SRSF11, SRSF12, SRSF2, SRSF3, SRSF4, SRSF5, SRSF6, SRSF7, SRSF9, SSB, SSBP1, SSRP1, ST13, STAT1, STAT3, STAU1, STAU2, STIP1, STK24, STRAP, STRBP, SUCLG1, SUCLG2, SUGP2, SUGT1, SUPT16H, SUPT5H, SURF2, SURF4, SYMPK, SYNCRIP, TAF15, TAGLN2, TALDO1, TARS1, TASOR, TBCB, TBCD, TBL2, TCEA1, TCERG1, TCP1, TDRD3, TES, TFAM, TGM2, THOC6, THRAP3, THUMPD1, TIA1, TIAL1, TIMM44, TKT, TLN1, TMEM209, TNPO1, TNPO2, TNPO3, TOMM34, TOP1, TOP2B, TPI1, TPM1, TPM3, TPR, TPT1, TRA2A, TRA2B, TRAP1, TRIM25, TRIM28, TRIM4, TRIM56, TRIP10, TRIP13, TSLIG3B, TSR1, TTLL12, TUBA1A, TUBA1B, TUBA1C, TUBB2A, TUBB3, TUBB4A, TUBB4B, TUBB6, TUBG1, TUBGCP5, TUFM, TWF1, TWF2, TXNDC17, TXNDC5, TXNL1, TXNRD1, U2AF2, U2SURP, UAP1, UBA1, UBAP2, UBAP2L, UBE2M, UBE2NL, UBQLN2, UBR4, UBXN1, UFD1, UGDH, UGP2, UPF1, UPP1, USO1, USP10, USP14, USP39, USP5, USP7, USP9X, VARS1, VASP, VAT1, VCL, VCP, VDAC3, VIM, VIP, VPS26A, VPS35, VPS36, VPS4B, VTA1, WARS1, WASL, WBP2, WDR1, WDR33, WDR5, WDR87, XPO1, XPO5, XRCC5, XRCC6, XRN1, XRN2, YBX3, YLPM1, YTHDC1, YTHDC2, YTHDF2, YTHDF3, YWHAB, YWHAG, YWHAH, YWHAQ, YWHAZ, ZC3H14, ZC3H15, ZC3H18, ZC3H4, ZC3H7A, ZC3HAV1, ZC3HAV1L, ZCCHC3, ZFR, ZNF207, ZNF326, ZNF385B, ZNF438, ZNF638, ZYX
Column: media-3.xls-Cross_Virus_ChIRP-MS-gene_y
Caption: and ZIKV but neither SARS-CoV-2 nor RV. Full expanded interactome data is provided in **Table S3**

Paper: PMC7553159 (part 2 of 2)
